Paper: PMC12315878 (part 7 of 13)
Source: Rummagene, which extracts columns of genes from supplementary tables. Genes are given as human symbols even where the study used another organism, and not in the table's order.

Column: Supplemental_Table_S12.xlsx-Random_Subsets-Set_6
Genes (2280): SRXN1, RDM1, CDCA4, PPP2R3A, BCL9, ZFP90, PLEC, PIAS1, CDK20, IFI6, SMOX, ADRA1D, RIMS4, HFE, EYA3, EMID1, ZMYM1, NUP88, PPP1R9B, PPARD, MMP24, HSP90AB1, ZNF274, VGF, DHRS3, KIAA0319, CHL1, GLI1, CTDSPL, NAPB, SHH, PGM2L1, REPS1, EXTL1, MYL3, GGT7, ZNF48, NFATC3, NFIC, UGT8, KDM4B, NF2, CRYGA, RAB34, DCAF6, RCCD1, STRC, HHIP, ARVCF, TRIM34, AMD1, CC2D2B, PLIN3, SH2B2, ABCA3, TBC1D1, CCT5, CLEC16A, LMO4, CCDC47, AHCTF1, ARHGEF19, ALPK3, CRK, ITGB3BP, PCDH19, DALRD3, HSF4, RPRML, RARG, ADPRH, SPDYE5, UBE2D2, CD37, PRKCI, QSER1, NSFL1C, CDH23, SLC22A23, ASPH, DCAF12, ZFHX3, CDKN1A, ISLR2, CHAF1B, CUBN, APH1A, SATB2, KCNK12, ENTREP2, RAD54B, FZD2, REST, MARVELD1, GDNF, CRLF1, FNDC5, BCAR3, BCL11B, EIF2A, RNASEH2B, ATP1A4, ZNF385A, ARFGEF2, CCDC88B, ABLIM1, TGFB2, IL10RB, PATZ1, SCARB2, GYG2, TMEM63A, CD109, CHST7, DDX54, VMAC, RCN3, STK38L, PLD3, PSMD13, ZC3H4, PTGS1, GCH1, CFB, ANXA11, ASAH1, SNX13, FLT3LG, DCTN3, PAFAH1B1, ATP2C2, ZNF707, SAT2, CCT7, MAN2A1, SGSM2, ZNF148, SAFB2, EPDR1, SRP72, FBXW7, ZNF789, RALGAPB, TNFRSF18, CCNB1, SMG7, MED1, TTC5, C9orf85, NUP93, LY6E, DOK1, PTGDS, TMEM125, SH3PXD2B, ZNF185, DLL3, POLR3F, ALOX5, EGR1, S100A16, ABI1, MYSM1, ZNF800, TMEM163, GSTM2, EXT2, FANCA, MYC, UNC13C, RNPEP, STX10, WRNIP1, LPCAT3, CHI3L1, CRTAP, CACNA1D, SSH2, BTBD2, PAFAH2, PSMD5, SPATC1, COLEC12, IL1RAPL2, FSTL1, CENPN, PEA15, SLC35F4, DHDDS, PRCP, ABCG4, ATN1, MGLL, ABL1, CCK, GTF2F2, SREBF2, FAR2, ARID5A, BBS2, MBD6, IL4I1, NDE1, SNX5, RNF34, IKBKE, CDK7, CCND3, INCENP, CDC6, IFNAR2, TRMT2A, LAIR1, PTDSS1, TMPO, SLC30A10, MAPRE2, CIMAP1D, SNX10, EMX1, CAPN10, HMGCR, SNTA1, GLP2R, SS18L2, XYLB, SLC5A12, STUB1, BAZ1B, NHS, PSD2, ABCC2, REV3L, GRIK2, ACTR6, PPM1H, TRAPPC4, HYCC1, CCDC74B, AQP9, RIMKLB, GRIN3A, IQCE, IFT80, STK39, SCRN1, AP3S2, CTSK, CCDC24, SMARCD3, GOLT1B, IP6K1, DAPK2, SEC61A2, AMPD3, COPZ1, EXOC8, HTR1E, GFRA1, LMO7, SNRPD2, HACL2, ADAP2, IGFBP4, SLC30A3, PYGL, SERPINB6, HS6ST1, CXCL14, EID2, GPC6, ANKRD22, PELI1, PHPT1, WDR37, MX2, C19orf38, ZNF860, FIGNL1, RASSF7, ANKRD35, SLC45A4, MAP1S, ARMCX5, RFX2, NBEAL2, ZIM2, KBTBD3, VSX1, TSC1, DPYD, SYP, GLRX3, MAPK11, KSR1, KCTD20, ZNF282, ARF3, CLEC2D, LPCAT1, GNB5, TUBB3, B4GALNT3, TRIM32, DDX55, TAF1B, PTPN1, GABBR1, MEI1, CD276, ERCC1, SLK, ASS1, SLC38A2, BCAT1, ANKS3, RPGRIP1, TC2N, PPL, TIPE3, CSAD, EHD2, MAPK7, SNCA, HDDC3, MAZ, NCKAP1L, C11orf24, FOXC1, SETD4, CCDC117, TEX15, STK35, RFX1, DAB1, AKAP13, EBF4, EFNA3, GLI3, UBN1, MYO18B, CACNG8, STK36, ARHGEF11, NKD2, FAIM, RIN3, CCDC34, GBE1, SGSM1, RBM11, GABARAPL1, NIPBL, RNF207, ANKFN1, NUP160, SORT1, SCAMP5, TM9SF1, ADPRHL1, TAF13, KIF17, IRGM, DRG2, LMBRD1, TTC13, SHKBP1, N4BP3, FSTL5, BDNF, TRA2B, URGCP, ZNF415, COL4A2, OGFRL1, JAK2, TOLLIP, NCKIPSD, PSMD8, ATF7, SLC7A7, KLHL36, PRRG1, TIPARP, ADD3, GNG2, TMEM183A, LIN54, SYNGR1, DPH2, MDP1, WNT2B, TSPYL4, RNF180, PIGV, FXR2, CEP97, GRIN2B, SLC45A1, SLC35E2B, C12orf75, CAPN7, MYL6, GALNT13, TRAF3IP3, KCNQ3, EPS8L2, GRM1, IGLON5, KCNK4, NUF2, ZC4H2, PACS2, DTX2, NME7, HAUS4, MTNAP1, FCGBP, PGD, DCLRE1B, PHYHIP, CACNG1, GJA9, NACA, PDZD9, EDC4, C1orf174, RORB, PUS7L, PSEN1, TMUB2, SKI, SLC16A14, EEIG2, CHRM3, DCDC2B, HSD17B14, TMCO6, SULF2, S100B, SYT1, SP3, POLD4, KCNN3, ESYT1, GOLT1A, GIPR, AXIN1, BCAS1, SNX17, DDT, PPM1E, PPP2R5E, NIPAL2, UBQLN4, CLTC, TOR2A, C6orf141, SPIB, DLX1, EHD4, POM121C, DTWD1, ITCH, HINFP, PRRT4, PLCE1, TNFRSF10B, ITGA6, TMEM232, SLC35A2, EPCIP, TAS2R14, CNOT7, MAPT, DPP4, ABI3, SLC26A8, COLQ, STK11IP, TRAF3IP2, DBR1, ST7, CDK19, BMP4, AUP1, NUTF2, ANKRD28, NSMCE2, FEN1, FARSB, ARHGDIG, NHSL2, KCNC1, NSUN5, TTC12, ARFGAP2, ELOF1, KLHL8, RASA2, TRAF5, CYP2J2, CYP46A1, CSMD3, TRAK1, HTR3E, PEMT, MAGEF1, VPS33B, FRYL, PFKFB3, KCNIP2, BCL2L15, FAH, RECK, ELN, ARHGAP42, KCNMB4, CTNNA1, PDGFRL, ASB2, RUMY4, OSTM1, CDKN2A, MT1E, NEDD9, DIO2, RFTN2, BCAR1, MSI2, LLGL1, OCM, GGA2, PTGFRN, SPOCK3, LIG1, PHF21A, ZSWIM3, INPP5E, FTL, SOD3, MADD, RAB6C, CUX2, MPDU1, DVL2, IL17RC, PCBP2, RASGRP1, TP53RK, SNED1, DOHH, CHRM5, KCNA2, ABCA2, HK1, SIDT1, NCOA5, PLA2G4B, QTMAN, ITPKB, TMEM144, MT1A, FBXO17, OVOL2, CLUL1, FBXL12, SLC16A9, MAN1C1, KATNA1, TANC2, FGFR1OP2, CANX, ASTL, CHRNB1, WFDC1, RHOJ, UNC80, FKBP1B, PEX14, PDE1A, APLP1, GABPA, GTSE1, ZNF786, MCAM, NAP1L2, BPNT1, CELSR1, RIC8A, ELOVL2, KY, TMEM98, IGFBP7, CNIH4, FGFRL1, DACT1, EFHC2, CD163L1, GPR108, GBGT1, CASP4, MCRS1, PELI3, JUND, LTBP1, NMU, CES2, MEIS2, VSTM2B, FPR3, CDK2AP1, PAPLN, ISG20L2, MOCS2, ARHGAP23, TRAM2, SYNE1, RNF214, POLH, CIDEA, HNF4A, FKBP1A, RAPGEF1, KDELR1, ANXA4, PRKG1, EPSTI1, RAE1, SMG6, GLG1, SGTB, PSMD9, NFAM1, ZNF835, DMAP1, RFX4, TBC1D2B, PWWP2A, ARMC6, NR1D2, NME2, DLGAP1, CIB4, CDC14A, AP2B1, NCLN, KIF18B, CPD, FEM1B, FUS, RUNDC1, SRD5A3, SNX18, LRRC57, TPMT, ZMYM2, CYP21A2, SLC13A3, ETF1, GAD2, DDB2, C12orf76, LY75, PPP2CA, POP1, ABCG1, GNGT2, KAT2B, SGPP1, STXBP2, ZNF667, LAMA1, EXOSC3, EYA2, SAMD13, SYT16, TIPE1, CLSTN3, TRIM35, SRD5A1, ATP6V1C1, DNAH7, TMEM38A, ATP11C, GOLGA7, ABTB2, NIPA1, FBXO33, CDKL5, PPP1R13L, FNBP4, MARK2, WIPF3, SPATS2L, SALL2, PIP4K2C, KLHL12, ANKRD11, MYO9B, DPH5, SORBS1, COPS6, TBC1D2, COG1, ETS1, ZSCAN18, INO80C, SCRG1, STARD10, UNC5A, GAP43, PTAR1, SLC11A1, FAM177B, LRRC8B, WDR26, SDF4, SRCAP, HEY1, SLC41A2, ATP6AP2, OSBPL9, THAP9, PSMD1, FAM3C, ARL9, NSMAF, TM9SF2, DPYSL4, RAB3C, NECAB3, MAPK6, BAG4, NINJ2, RARB, GALNT9, EFEMP1, ZDHHC8, TRIM17, NLRP12, GRK4, DRAM2, CORO1A, TMTC4, L3MBTL1, THAP3, BCAP29, TNFSF13, C1QTNF3, MED11, THUMPD3, RAB11FIP1, INO80E, PKN2, NOD1, SPECC1, ATAD2, PPP3CA, DLX5, USP47, CCNYL1, IFFO1, SF1, GADD45A, TGFBR3, FBXO36, ZNF506, PRPF3, RHBDL3, PPID, PRDM16, HBA1, XRCC3, MEF2D, RNF141, PAAF1, DYNC1I1, EXOC4, ABTB1, OR2T11, SMYD4, ADAM33, PGAP2, CECR2, GAL3ST4, GSTO2, COPS7B, GAA, STOX1, NKAIN4, CIT, GPATCH1, ZNF326, RABIF, BFSP2, CSRP1, TSC22D4, RPH3A, CSNK1G2, LIX1L, LOXL3, TP53TG5, RANBP9, HEYL, MAP1B, RNF25, HSPB3, TSPAN3, PIGC, FAM107A, PDYN, PRPS1, HOMER3, ZBTB34, TBPL1, ZIC4, XYLT2, ANO5, PDPK1, LASP1, PPRC1, CRMP1, PTPRA, LRIT3, KIAA0753, API5, NETO1, SLC15A3, ASB4, PDGFB, OLFM3, LMTK3, STK32B, CITED4, ENGASE, NOXA1, PAQR9, ASRGL1, MORN3, SNX3, VEZT, SUSD5, POMP, FOXH1, TAPBPL, ZNF846, NOL3, TRNP1, AMDHD2, MOGAT1, TMC5, TSLIG3C, IGSF21, PCDHB6, CYB5A, GRIK4, PLEKHO1, BCORL1, CYFIP1, SNAPC5, SVOP, PIGK, MICALL2, CLN8, FSCN1, CX3CR1, GNG13, AP4S1, KCTD10, LCA5, PLAT, PPIL4, PSMA1, DBX2, TRIM67, UBAC1, PRR5, DOK7, GOLGB1, SEMA5B, TTC29, CCND2, MED30, DNAJC25, LCLAT1, SETX, RUNX2, ZNF575, UBLCP1, DNAH11, KNTC1, LZIC, ACYP2, LMO3, RAB11A, FEZF2, IPO13, GLRA3, IRF7, RAPGEF6, DDR1, ZEB2, SCN3B, PLEKHA5, ZC3H12C, URM1, SPATS1, AXIN2, DOCK5, HMOX1, ZNF664, JAM2, THAP7, EIF4B, LIN7C, CD244, TAGLN, EML1, FAM194C, FOXN2, TNIP2, RGS16, TBKBP1, RCL1, TRIM69, CDCA7L, LY6H, UBXN10, GLIPR1, PCDHGC5, FAS, PFKP, OPRM1, TPX2, RGS14, TTC17, HCN4, PLEKHH3, DAO, GPD1L, DPP9, FGFR2, C2orf81, PDLIM2, PARP4, ZNF589, ELFN1, PLCL2, ARID3A, SDCBP, OLR1, RHBDD3, TMEM219, EXOC2, HNRNPH1, PRKD3, TTC3, MYADM, CDYL, NR6A1, NEDD1, PPP1R10, GPATCH4, MTRR, SLC35F1, MOSPD2, SLC22A14, ZNF384, MAP1LC3A, USP49, ENPP2, GPR183, CYGB, ENDOU, ERCC3, ATP6V1H, SLC9A2, TMEM25, FGL2, MST1R, PAN2, TPD52L2, CTXN2, ZNF217, MYH7B, TLR3, TRAPPC1, CD302, ITGB1BP1, PIK3R1, ZNF654, DUSP8, FAM13B, GPR137, LUC7L3, HACE1, CPNE5, PARP15, TMEM60, FBRSL1, CLIP1, NACC1, POPDC2, MYBPHL, IRF8, IRS1, TMED2, CAP1, PRKAA2, MTAP, AGPAT1, KCTD5, HEXIM1, APOL1, DGKI, SGK3, DPYSL3, KLHL2, STON2, PIP5K1B, APAF1, KCNQ5, SNX29, LPIN1, TTLL1, KPNA3, CPPED1, IDO1, NOX5, JTB, SYDE1, ADCY5, PTCHD1, FARSA, LPAR1, IL12A, MATN1, SCLY, ASB8, JSRP1, ORMDL3, MAP3K10, MPPED2, MAML2, CALCR, FBXL7, SLC16A3, SRGN, CSPG5, MAP2K2, ZWILCH, ARL16, PSAP, DFFA, APLNR, ZNF416, HELLS, GLIS3, TMED3, TMC7, RNF111, ITGAV, DNAJB12, GAS7, RNF40, DYNLL2, FAIM2, PCDHA10, OPRK1, FAM81A, SLC37A2, SLC11A2, GFPT2, TNFRSF6B, HEY2, CHLSN, CARD6, DLGAP4, NRIP2, PLXND1, IL17RD, PDE6C, PLEKHG2, HDAC10, LMF1, SNRNP25, SUMO3, RNF216, RPUSD1, PHTF1, MFSD1, ADAM11, CATSPER2, ERBB2, ARIH2, LIMD2, ENOSF1, RXRB, MAFB, PTPRH, MPRIP, RNF148, ANKRD33B, TLE1, EFNA4, ARFGEF1, TFE3, SCRIB, ABHD2, SLMAP, SUSD3, DUSP1, FAM110A, LOXHD1, CKAP4, SH3RF3, SLC5A11, CYP26A1, ADIPOR2, FXYD7, KIF3A, SLC41A1, ZNF488, CIRBP, POLR3G, NEK7, PPFIA2, EIF4E1B, ZNF410, DDIT4, P4HTM, ZSCAN23, TSPAN1, TPT1, DNMT1, SEZ6L, BRD9, CCNY, EVC, RNF130, YY1, PCLO, SRM, ST3GAL3, POGZ, CLEC4A, ATP2B2, LCTL, STMN1, SUSD4, APBB2, LPAR5, KPNA2, DEMA1, TTC27, DSG2, WIF1, PRR3, SEMA6D, PALLD, GMFB, THOC7, CHRNB2, SNX1, SLC39A3, PHYHD1, SBF1, OLFM1, PEX10, MAPRE3, CYTH4, DLEU7, CHTF18, GNLY, ADAM10, AKTIP, HES6, GSTO1, PEBP4, MYO15A, TRIP13, CNTNAP1, SPMIP5, CPXM1, SLC33A2, SPG11, UBE2K, HORMAD1, ADAMTS3, EPS8, RABGAP1, TMOD3, ELF4, EXOSC4, ZNF764, RBM26, PON3, DYRK2, REEP2, FNBP1, IWS1, NCEH1, PDE3B, EGFR, PGAM2, RAPGEF5, LGMN, TCP11, FBXO46, FLOT2, ZNF677, GABRA4, TMEM63B, WDR19, DPT, XAB2, CORO2A, NAPEPLD, LPAR2, ZNF580, SLC7A3, DNM2, ZFYVE19, GXYLT2, ABCA8, FABP7, ERCC5, IREB2, AKR7A3, NUB1, MORN5, KDM1B, QRICH1, CNKSR3, CASP7, UNC119, COPS3, DNAJB9, AGFG2, TNFAIP3, COG4, RGMA, ARHGAP27, UBTD1, NRP1, FOLR2, TLN2, GGT1, PAQR7, FIBIN, PLIN2, CACNG6, PACRG, MYO7A, OPHN1, NNMT, GDAP1L1, GABRA6, UBE2G1, NFATC2, AP1G2, YPEL1, YTHDC2, SPRY2, ZNF579, C1QTNF4, SAMD15, EXPH5, DNHD1, CD68, MOBP, ETS2, PRRX1, TGDS, TTYH1, ETV6, CASP8AP2, CHST9, MT1M, AKR1E2, CYB561D1, YAF2, PHLDB2, PHF23, MADCAM1, SGPP2, MAP7D1, LIMS1, LRCH1, YWHAZ, ITSN1, KDM3A, SLC38A7, GANAB, IFT81, CWF19L1, AMIGO1, CDO1, PROX1, RAI2, GPR88, REN, HCN3, SPRY4, ARPC4, CNN2, KCNK13, SEMA6C, RUNX1T1, RHEB, ALPL, FGD3, ANKRD42, MOXD1, CALN1, SMG5, EPB41, GABRD, CD40, TBCC, MORN4, OCA2, LONRF3, HSPBP1, ALKBH6, ZFYVE16, CLOCK, LRFN3, SLC26A4, GRIK1, SLC15A4, ZNF516, GPR17, COPE, ERH, CENPK, CEACAM19, MT1X, HES1, TUBA8, MAP4K4, TMEM161A, MLLT6, TYW1, CAPN1, SCD, WWOX, CSRNP2, DERA, STAU2, FZD9, NUP107, ACTL6A, MICALL1, PSMD10, ATXN1, KCNK9, HUNK, CLIP4, PPM1B, PNPLA5, PRSS48, DNAJC1, STARD9, EMILIN1, PSMC2, ZNF696, MKNK2, PPP1R16A, NUDC, CD58, FRMD6, CCDC43, GIPC1, KCNG1, JAK3, IVNS1ABP, HOOK1, ZNF816, BLVRB, RND3, QRICH2, PIK3IP1, NUDT16L1, NR4A2, ST3GAL6, RALBP1, SERPINI2, CRYBB1, USP7, CALR, AGBL2, NDP, HSD3B7, AHSA1, SEZ6, FNBP1L, DRC11, RYR2, NTNG2, FBXO42, HPN, E2F1, TSC22D1, SYT10, SLC22A3, CDH20, GPM6A, SLC5A2, NCF1, MFAP3, CD200R1, TMEM59, CALM3, SPAG17, BLOC1S3, PANK4, PLEKHA1, TM2D3, ZNF784, PHYHIPL, PRPF38B, VPS45, PTPRN, STIM1, POLDIP3, RHBDD1, PTP4A3, DRG1, TRPM1, USP54, CH25H, TLE2, ZNF420, GPR12, MED21, TAF4B, TRAPPC3, SLC18A1, FBLN1, RAB35, EIF2S1, DGKE, PLD1, CCT4, SAMD8, HYCC2, ZNF205, RNF157, RNF208, NBPF1, SMPD2, ZDHHC9, C5orf34, CDK5R1, BMPER, XKR8, AMOTL1, ROBO2, DNAJC2, KIAA1217, PTPRT, PRSS27, CSNK2B, PLEKHA4, STAMBP, ECT2, CTDSP2, ARHGAP8, PIGU, GSTM3, RFC2, TBCK, ETNK1, CCDC28B, TMEM37, CPEB3, TLR4, GOSR1, KDELR3, SEC31A, APOL2, HNRNPUL2, CNP, ATF7IP, PHKA1, REXO4, ZC3HC1, ADCY7, INPPL1, ZNF638, PAIP2B, WIPF2, HS3ST1, ZNRF1, SDC2, HMGCS1, ATP6V1G1, TECPR2, USP24, RTTN, CEP164, VEGFA, PPP1R11, MORC2, AHR, PRPF4, FADS3, BRPF3, PARP9, PLXNB2, FCGR1A, WIPF1, ADCY2, FXYD5, GEMIN6, SLFNL1, SAMD11, CDC14B, APBA3, PIM1, CARHSP1, MPG, ACBD5, C11orf65, PSMG2, RNF32, ARHGEF2, TBC1D22A, NEUROD2, ACOT8, PLEKHM1, KCNJ3, INF2, RILPL2, ATP6V1D, SLC38A10, SORBS3, CACNA1C, RAP2A, SH3GL3, C6, ITGAE, TBC1D10A, SH3D19, CNGB1, NF1, RGS7, CYP7B1, DENND4B, KIF22, PTPRG, FRMPD4, CLDN15, NAA50, THYN1, RASSF8, CCNI, LRRC56, S100Z, CDC27, NAPA, MED16, UCHL3, IL2RA, CRYGD, ZNF230, ANO1, SLC12A2, GDF15, FHL1, KPNA5, UACA, PRRG3, SLC30A5, FYN, TCFL5, IFNGR2, PUF60, ARPC5, NPY5R, TRIM38, PAX2, FMNL3, SURF6, FAR1, VPS37A, DDX17, RAB33A, SPN, SGK1, RCAN1, EPB41L1, TSHR, SPOCK1, KIAA1549, CEP152, ADD2, BRD10, TMEM150A, CXCL16, ADAM15, KLF13, HS1BP3, RAB19, OS9, NOVA2, SYTL2, VPS53, WDR93, COPS8, UBE2V1, RAB4B, CLTB, MID1, SH3BP2, PRDM6, LSM6, CLDN16, COL23A1, INPP5J, KLHDC9, UMPS, SMARCA4, R3HCC1, ARID1A, SPTBN2, MC1R, PRDM11, MND1, STEAP2, PI4K2A, SCARA3, RAD51C, ORC3, SNX16, ZBTB7C, TGM1, PFN2, TM7SF2, IL4R, PODXL, ARC, BCL6, SOX6, GRIA1, CCNDBP1, USP46, PSD3, ZNF165, SIAE, DNAH17, IRF2BP2, NOL4, BANF1, SLC35F5, ICAM3, PAX6, EIF6, MCM7, FADS6, EPHA10, DOC2B, POLE3, USP36, BST2, SPOCK2, GATAD2B, AMBRA1, CKM, GREM2, ST6GALNAC5, GAPDH, FXYD6, LCN12, BIN2, LIPA, CACYBP, CHKB, ZNF708, TRAF3, ZDHHC11, CRTC1, CGRRF1, TLR5, TMEM41B, TINAG, BRPF1, EFNA5, SDC3, MNAT1, CCDC3, MAN1A1, CARD14, GNG3, TMEM64, MATCAP2, RHOG, RNF167, RGP1, CCDC40, NFKBIE, REEP1, PFKL, CPM, MAPK8, DLGAP2, USP21, CCDC25, COL1A1, SYCE2, PLXNA1, MXRA8, BNIPL, RHOBTB1, IGF2BP2, TOR1B, COL9A3, MON2, EEF2K, PEX5L, ZNF211, LIFR, KLHL11, COL5A3, P4HA3, NECAB2, KCNJ4, CLDN5, CINP, MEIS3, RTF1, MSI1, STAT3, DDN, FYRD1, TRMT6, SMURF1, TPD52L1, ERGIC1, ROCK2, CEP250, PMS2, MTMR3, DNAH5, C17orf100, MAP3K8, ZMAT4, GPR82, MYO16, CPNE2, CDK14, IRS2, FOLH1, PRNP, APBB1, ANKRD24, DIRAS1, ADAMTS14, SLAIN1, TMEM161B, SERPINB9, PARP16, NHLRC2, PDIA3, FSCN3, TSPAN33, PPP2R2B, ADSL, CLDN7, NLK, HOMER1, WFDC2, MTMR9, HDAC4, GALK1, TUBGCP5, TMED9, PLEKHA7, AHDC1, UBE2Q1, CENPW, PDZRN3, GREM1, GPSM1, NKAIN3, TMEM200C, VRK1, NPFFR2, ITPKC, SERP2, RHCE, CACNA1E, POP5, IFT52, LRP6, SVIP, NAA15, SERPINB1, SLC30A4, NTN1, PCSK1, TRABD, ADAMTSL3, ST3GAL5, SORL1, CREB1, AIRIM, SENP6, MTMR6, ZCCHC14, TM7SF3, ITPKA, SSPN, TMEM67, PTOV1, FBXL15, CGREF1, LRRTM1, DCP1A, WDSUB1, MPI, F3, ALDH1A2, SEC14L1, C21orf58, FAM153A, FIP1L1, DSTN, ATP1B1, HEMGN, CLSPN, LILRB2, LRCH4, STT3A, PARVG, ATRIP, KCNIP4, NMI, PIGS, UPK1B, CD180, MKRN1, SLC31A2, VPS16, ZGLP1, PCBP3, SKP2, LMTK2, KCNK6, KIFAP3, KLHDC8B, DCLK1, PKIG, TRAPPC5, PTH2R, SMARCE1, PODXL2, TGOLN2, PLSCR2, GNL2, WASF1, SLC4A3, MMP16, NCOA6, LIX1, MIF4GD, ZFP36L1, NAT14, ZNF121, MPP3, MAN1B1, NKTR, HTT, A2M, LST1, ZNF34, SLC44A2, CAMK2N1, CRHR2, STRADB, TNFRSF14, LTB4R, SIGLEC8, NCOR1, PLCD1, GSG1L, GGCX, TMEM132C, PLEKHJ1, GSTM5, ARHGEF33, CACNB1, TEX264, TOM1, FADS1, CYP3A5, SPATA13, LIN37, DNAL1, CTNNA3, PRC1, SNX21, ZBTB48, SLC6A8, DCP1B, MAL2, JAK1, TCEAL1, RTN4, LRRC8A, MAP3K2, EIF3I, ATG13, AFAP1L2, IAH1, SPMIP3, TERT, UHMK1, NOC4L, NUDCD3, AP2M1, INHA, FSTL4, BEST3, AAMP, ARL5C, RGL3, NME1, GLRX, TRPC4AP, AS3MT, RIMS1, CACNA1S, S100A14, CEP350, PML, VOPP1, SPATA7, SLFN12, ANKMY2, SLC9A8, NEURL2, TNFAIP8, SIPA1L2, GOLGA8A, SYT2, CHURC1, SSRP1, DSG3, MTUS2, PSMB5, SLC6A11, FRMD4A, POLK, KCNB2, IKBIP, SCN7A, POR, CLP1, LRRC45, ARHGEF17, KISS1, GJC1, ITPK1, VIPR2, SHISA6, DUSP16, C8orf76, ITGA7, ESRRB, PRPF39, PDZD4, KCNA1, ARFIP2, CDH7, PTPN18, PANX2, UBE2E1, ZNF143, ACTR2, RIN2, PNOC, C11orf42, EDEM3, TRIM16, EML5, GOLGA6L9, PPP2R5D, ZKSCAN3, CLASRP, OGFR, PRTN3, SYPL2, BATF, VPS37C, SCN2A, HPS6, NLRC5, LTK, LIMA1, ANG, SYTL3, ZNF283, RPN2, SLC24A2, DHX58, RAB40C, TP53, VPS37B, PURG, GRM7, IQUB, VIPR1, CNTN4, FBLL1, DHRS4L2, ZNF133, PNCK, FBN1, FAN1, C1S, TIGD1, CKAP5, RALY, TAF2, CCDC88A, SFN, ZHX3, MYO6, TRIM3, CBX8, DDHD1, CDC42EP4, LINGO2, NEFM, FIG4, CTRL, ADAM19, ZNF333, GBP3, SLC2A10, TFAP2C, RUSC1, CASKIN2, ATP2B4, HMGN2, HNRNPH2, NELL1, ASB15, SGCE, IGFBP2, LGALS9, STRN, LNX1, MRAP2, ZNF623, C2orf80, GRN, PCF11, FERMT3, RASD2, ARHGEF18, SMOC2, SLC17A5, CUEDC1, NUCB1, MYL9, WAC, CXCR4, PRKAR1A, TMEM204, UBE2T, GLTP, RAD9A, C3orf18, CA9, KIF21A, DDX41, ZNF207, GALNTL5, ADK, DEAF1, OLFM2, PPP1R15B, NAV3, CLK3, UTRN, DNAJC13, PARP12, ADORA1, FARP1, LRP10, ZDHHC22, UAP1, SH2D4A, C9orf43, C10orf90, CAPRIN2, TAGLN3, EPN2, FXYD4, TOB1, BRI3BP, DNAJC27, MTHFR, FBXL3, CFL1, METTL3, EPHX1, FOXF2, RAPH1, BTBD10, ATP6V0A1, CDC42SE2, GPR22, DTNA, ADAM12, IP6K3, LRPAP1, RREB1, NMRAL1, TTC9C, TRAF1, MYD88, SUV39H2, LBH, SLC22A10, C11orf71, SLC29A2, CCDC78, GSTA4, IP6K2, APOC1, PIGQ, SLC35B4, TFDP1, ALMS1, TYW3, BMP8B, ADRA1A, YWHAQ, PJA2, GPCPD1, VMA21, ANKRD13A, PDIA6, SDCCAG8, DCAF16, PSAT1, XAF1, GLB1L3, TUSC3, EVI2B, CAMK1G, ZDHHC12, SAFB, PCGF5, FAM3A, DPY19L2, THAP8, ELMO2, TSG101, ZNF517, CETN3, TRIM37, ENHO, ZNF215, TRIM54, GNS, ZNF684, TM6SF2, PRKCSH, ZBTB44, PPP1R3A, RAB5C, NT5C, LITAF, CRADD, PCMTD1, GMEB1, ITM2C, KRCC1, SENP5, RANBP17, TRIM8, GPATCH2, SOX21, CNTN3, SIGMAR1, CDK18, GBP7, NEK6, SPAG4, CNTN5, PHLDA1, CCRL2, TDRD5, ZCCHC9, ANKFY1, RBP1, CCT8, ACAP2, PPP1R13B, MTDH, CRISPLD1, ATP6V0A4, APH1B, TDRD3, THRA, SESN3, FAM114A1, MCTP1, PRDM1, YKT6, GIT2, TJAP1, KBTBD11, MED4, SH3BP5L, PLEKHA3, COPZ2, GGNBP2, KITLG, SMAGP, CHML, OPN4, MAK, RFC5, CSTB, ESR2, SECISBP2L, LRP2, FEZ1, NKD1, ANAPC1, UBAC2, RBM8A, LILRA1, MAF1, TP53BP1, FGFR3, ZNF30, HIP1, KIAA1586, CELA2B, RGS10, PHACTR3, STK25, PPIB, ZNF497, FBXW12, RALYL, ANKRD7, FSHR, ARHGEF4, HS2ST1, ABR, EHMT2, ZNF382, TLE3, TSPAN17, SPTB, PBX3, PPM1F, AGAP9, NLRP3, HYI, TOE1, PYDC1, TACC2, TPM2, GRIN2A, WDR31, ARL6IP5, TSN, VSTM2A, SLC35D2, SNN
